Paper: PMC12730977
Gene lists read by software from the paper's tables and supplementary files (Rummagene). Names were converted to human gene symbols, whatever the organism studied; row order is not kept.

Column: biology-14-01730.nxml-Table_1-Genes
Genes (6): NANOG, PAX8, SLC5A5, SOX17, SOX2, TPO
